Paper: PMC12462137
Gene lists read by software from the paper's tables and supplementary files (Rummagene). Names were converted to human gene symbols, whatever the organism studied; row order is not kept.

Column: 12967_2025_7033_MOESM1_ESM.xlsx-Table_1-Table_1_A_list_of_Coiled-Coil_Domain_Containing_CCDC_Proteins
Genes (24): CCDC102A, CCDC102B, CCDC106, CCDC107, CCDC110, CCDC112, CCDC116, CCDC117, CCDC12, CCDC120, CCDC121, CCDC122, CCDC124, CCDC125, CCDC126, CCDC127, CCDC13, CCDC134, CCDC136, CCDC137, CFAP263, DNAAF19, TEKTL1, VMA22

Column: 12967_2025_7033_MOESM1_ESM.xlsx-Table_1-Unnamed_1
Genes (24): CCDC138, CCDC14, CCDC141, CCDC142, CCDC144A, CCDC146, CCDC148, CCDC149, CCDC15, CCDC150, CCDC152, CCDC154, CCDC157, CCDC158, CCDC159, CCDC160, CCDC166, CCDC167, CCDC169, CCDC17, CCDC170, CCDC171, DRC12, LRTM3

Column: 12967_2025_7033_MOESM1_ESM.xlsx-Table_1-Unnamed_2
Genes (24): CCDC172, CCDC174, CCDC175, CCDC177, CCDC178, CCDC179, CCDC18, CCDC180, CCDC181, CCDC182, CCDC183, CCDC184, CCDC185, CCDC186, CCDC187, CCDC188, CCDC190, CCDC191, CCDC192, CCDC194, CCDC195, CCDC196, CCDC197, CCDC198

Column: 12967_2025_7033_MOESM1_ESM.xlsx-Table_1-Unnamed_3
Genes (24): CCDC200, CCDC22, CCDC24, CCDC25, CCDC27, CCDC28A, CCDC28B, CCDC3, CCDC30, CCDC32, CCDC33, CCDC34, CCDC38, CCDC39, CCDC40, CCDC42, CCDC43, CCDC47, CCDC50, CCDC51, CCDC54, CCDC57, CCDC59, SYSRN

Column: 12967_2025_7033_MOESM1_ESM.xlsx-Table_1-Unnamed_4
Genes (23): CCDC6, CCDC60, CCDC61, CCDC62, CCDC63, CCDC66, CCDC68, CCDC69, CCDC7, CCDC70, CCDC71, CCDC71L, CCDC73, CCDC74A, CCDC74B, CCDC77, CCDC78, CCDC8, CCDC80, CCDC81, CCDC82, CCDC83, DRC2

Column: 12967_2025_7033_MOESM1_ESM.xlsx-Table_1-Unnamed_5
Genes (23): CCDC85A, CCDC85B, CCDC85C, CCDC86, CCDC87, CCDC88A, CCDC88B, CCDC88C, CCDC89, CCDC9, CCDC90B, CCDC91, CCDC92, CCDC92B, CCDC93, CCDC97, CCDC9B, CFAP184, EFCC1, GCC1, GCC2, GMNC, PLEKHD1

Column: 12967_2025_7033_MOESM1_ESM.xlsx-Table_3-Unnamed_1
Genes (10): CCDC137, CCDC14, CCDC154, CCDC178, CCDC184, CCDC24, CCDC62, CCDC80, CCDC85C, CCDC86

Column: 12967_2025_7033_MOESM1_ESM.xlsx-Table_4-Unnamed_1
Genes (30): ACTA2, AIF1, CD14, CD2, CD3D, CD3E, CD68, CD79A, CLDN5, COL1A1, COL1A2, COL3A1, CPA3, EPCAM, JCHAIN, KRT17, KRT18, KRT19, KRT7, KRT8, LYZ, MS4A2, MS4A7, MZB1, PECAM1, PLVAP, SFN, TAGLN, TPSAB1, VWF

Column: 12967_2025_7033_MOESM1_ESM.xlsx-Table_5-Table_5_The_diferentially_upregulated_or_downregulated_expressed_genes_in_RNA-seq_T24-shCCDC137_vs_T24-shNC
Genes (1329): ABCA1, ABCA10, ABCA3, ABCB1, ABCC12, ABCC3, ABCC6, ABCC9, ABHD14A-ACY1, ABLIM1, ABRACL, ABTB1, ACACB, ACBD7, ACO1, ACOD1, ACOX2, ACP5, ACP7, ACSL3, ACSL5, ACTR3B, ACVR1C, ADAM10, ADAMTS18, ADAMTS2, ADGRB3, ADGRF4, ADIPOR2, ADM2, ADORA1, ADORA2A, ADPRHL1, AEN, AFF3, AGAP5, AIF1L, AK6, AK9, AKR1C1, AKR1C2, AKTIP, ALDH1L2, ALDH2, ALDH6A1, ALG6, ALOX5AP, ALOXE3, ALPK1, AMDHD2, AMIGO3, AMOT, ANG, ANGPT1, ANGPTL2, ANGPTL4, ANKFN1, ANKRD1, ANKRD13B, ANKRD18B, ANKRD29, ANKRD30B, ANKRD34A, ANKRD36, ANKRD36B, ANXA10, ANXA8, ANXA8L1, AP1S3, APCDD1L, AR, ARC, AREG, ARFGAP3, ARHGAP22, ARHGAP25, ARHGAP33, ARHGAP9, ARHGEF28, ARHGEF40, ARL10, ARL11, ARL14, ARL4D, ARL6IP1, ARMCX1, ARMH4, ARRDC4, ARSL, ARTN, ASB13, ASGR1, ASIC1, ASNS, ASPA, ASPM, ASPNAT, ASS1, ATF3, ATF7IP, ATG4A, ATOH7, ATP10D, ATP5MF-PTCD1, ATP6V0B, ATP6V0E2, ATP6V1E2, ATP6V1F, ATP7B, ATP8B3, AVPI1, B3GALT6, B3GNT5, B4GALT5, BAHCC1, BAIAP2L2, BCL2A1, BCL3, BCL7A, BCL7C, BDKRB2, BEND3, BEST3, BEST4, BHLHE40, BICC1, BIRC2, BIRC3, BLACAT1, BLOC1S5, BLOC1S6, BMPR2, BORA, BRCA1, BRI3, BRME1, BRSK1, BRSK2, BTBD8, BTN3A1, C10orf90, C10orf95, C14orf132, C16orf46, C1R, C1orf116, C2orf81, C3AR1, C8orf33, CA11, CA12, CABYR, CACNA2D1, CACNA2D3, CACNA2D4, CADM1, CADPS2, CALD1, CALHM5, CAMK1G, CAMK2B, CAMKMT, CARS2, CASKIN1, CASP3, CAV1, CBR3, CBX2, CBX7, CCDC120, CCDC122, CCDC146, CCDC171, CCDC43, CCDC51, CCDC68, CCDC69, CCDC74A, CCDC80, CCDC86, CCN1, CCN2, CCN3, CCNA1, CCNB1IP1, CCND1, CCNG2, CCNL1, CCNO, CCRL2, CD22, CD226, CD274, CD40, CD55, CD69, CD72, CD74, CD82, CD8A, CDC14A, CDC42EP2, CDH2, CDH26, CDHR1, CDK18, CDK19, CDK20, CDKL1, CDKN1C, CDKN2C, CEBPD, CELSR2, CEMIP2, CEND1, CENPA, CENPC, CENPE, CENPF, CEP112, CEP126, CEP152, CEP162, CEP20, CEP44, CEP55, CEP70, CEP97, CERCAM, CERS1, CES1, CFAP157, CFAP251, CFAP263, CFAP300, CGN, CGREF1, CHAC1, CHCHD10, CHD3, CHD7, CHEK1, CHGB, CHML, CHRDL1, CHRM3, CILK1, CKAP2, CKAP2L, CKLF-CMTM1, CLBA1, CLCN4, CLDN12, CLDN4, CLEC4E, CLMP, CLOCK, CLU, CMTM8, CNGB3, CNIH3, CNTF, CNTLN, CNTN5, CNTRL, CNTROB, COL12A1, COL1A1, COL4A1, COL4A2, COL4A6, COL7A1, COL8A1, CORO2B, COXFA4L2, CPA4, CPE, CPM, CPS1, CPT1A, CRADD, CRYBG1, CRYL1, CRYM, CSF1, CSF2, CSF2RA, CSPG4, CSRP2, CSTA, CTNNBIP1, CTNS, CTSH, CTXN1, CXCL10, CXCL5, CXCL6, CXXC5, CYB5A, CYB5R2, CYGB, CYP27A1, CYP27C1, CYP4F11, CYRIA, CYSRT1, CYSTM1, DCAF6, DCBLD1, DDAH1, DDIT3, DDIT4L, DDN, DENND2A, DENND6B, DENR, DEPDC1, DGKH, DIPK1B, DISP2, DKK1, DLG4, DLGAP5, DMKN, DNAAF4, DNAJB4, DNAJC1, DNAJC12, DNAJC18, DNER, DOCK10, DOCK2, DOCK8, DOK7, DORIP1, DPCD, DSC2, DSC3, DTX3L, DUSP11, DUSP4, DUSP5, DUSP6, DYNC1I1, DYNC1I2, DYNLL2, DYNLRB1, DYSF, DZIP3, E2F5, E2F8, EBF4, EBLN2, ECM1, ECT2, EDEM3, EDIL3, EDN1, EDNRA, EEF1A2, EFCAB5, EFEMP1, EFNA1, EFR3B, EGR1, EGR2, EGR3, EHD3, EHF, EHHADH, EID2B, EID3, ELAC1, ELAPOR1, ELF3, ELFN1, ELK4, EMC6, EML5, ENOX2, ENPP1, EPB41L2, EPB41L3, EPCAM, EPHX4, EPM2A, ERAP1, ERAP2, ERBB3, ERBB4, EREG, ERFE, ERRFI1, ERV3-1, ESM1, ESPNL, ESRRA, ETHE1, EVA1C, EXOSC4, F12, F2RL1, F2RL2, FA2H, FAAH2, FABP4, FADS2, FAHD2B, FAM107A, FAM111A, FAM111B, FAM114A1, FAM131C, FAM174B, FAM222A, FAM227B, FAM241A, FAM3C, FAM43A, FAM86B2, FBLN5, FBN1, FBXO32, FBXO48, FCMR, FCRLB, FER, FES, FGD4, FGF5, FGFBP1, FGFR3, FLVCR2, FMN2, FMO4, FN1, FNBP1L, FNDC4, FOS, FOSB, FOXA2, FOXF1, FOXN3, FOXO3B, FOXP2, FRMD3, FRMD4A, FSD2, FSIP2, FST, FUS, FUT1, FUZ, FZD4, FZD7, FZD8, G2E3, GABBR2, GABPB2, GABRG1, GALC, GALNT12, GALNT18, GAP43, GAPDHS, GAREM2, GAS2L3, GASK1B, GATA6, GBE1, GBP1, GBP4, GCNA, GCNT3, GDA, GDF15, GDNF, GDPD1, GEM, GFOD1, GJB3, GJC1, GLMP, GLRX, GLT8D2, GMPR, GNAL, GNAO1, GNAZ, GNG11, GORAB, GPAT3, GPNMB, GPR158, GPR162, GPR3, GPR4, GPR55, GPR78, GPR85, GPR87, GPRC5B, GPRC5C, GPSM2, GPX7, GRAMD1A, GRAMD1C, GREB1, GSDMB, GSDMC, GSTM1, GSTO2, H1-0, H4C16, HAAO, HBE1, HBEGF, HBG2, HCAR3, HDX, HEG1, HELB, HES1, HEXIM1, HGD, HHIPL2, HIVEP3, HK2, HKDC1, HLA-DPB1, HLF, HMG20A, HMGN5, HMMR, HMOX1, HNRNPH3, HOGA1, HOPX, HOXB8, HPCAL1, HPS3, HR, HRAS, HRK, HS3ST1, HSD17B14, HSH2D, HSPA12B, HSPB8, HTR1D, HTR2C, ICAM2, ICOSLG, IDI1, IER2, IER5L, IFFO1, IFI27, IFI30, IFI44, IFI44L, IFI6, IFIT1, IFIT2, IFNLR1, IFT80, IGDCC4, IGF2, IGFBP3, IGFLR1, IGSF10, IGSF3, IKZF2, IL11, IL13RA2, IL15, IL17D, IL17RB, IL18R1, IL1RAPL1, IL24, IL32, IL33, IL36RN, IL6, IL6R, IL7, IMPA2, INAFM1, INAVA, INHBE, INSIG1, INSR, INTS6L, IRAK2, IRF1, IRF7, IRS4, IRX5, ISG15, ISG20, ISL2, ITGA1, ITGA2, ITGA7, ITGAV, ITGAX, ITGB3, ITPA, ITPR3, JMJD4, JUN, JUNB, KBTBD11, KBTBD3, KCNAB2, KCNG1, KCNIP4, KCNMB3, KCNMB4, KCNN4, KCNQ3, KCTD15, KCTD3, KIAA1671, KIAA1755, KIF11, KIF14, KIF15, KIF20A, KIF27, KIF5C, KIT, KITLG, KLF10, KLF12, KLF5, KLF8, KLHDC1, KLHL21, KLHL24, KLHL4, KNL1, KRABD5, KREMEN2, KRT19, KRT222, KRT34, KRT80, KRTAP2-3, KRTAP2-4, KYNU, L1CAM, LACC1, LAG3, LAMA1, LAPTM5, LARGE1, LARP7, LASP1NB, LAT2, LCA5, LCP1, LDLR, LEPR, LETM2, LFNG, LGALS3, LHPP, LHX6, LIF, LIFR, LIMS2, LIMS3, LMLN, LMTK1, LONRF1, LONRF2, LOXL1, LOXL4, LPIN1, LPXN, LRIG1, LRMDA, LRP3, LRRC58, LRRC61, LRRC73, LRRC75A, LRRCC1, LSM4, LSR, LTBP1, LTBP2, LTK, LURAP1L, LY96, LYL1, LYPD3, LYPD5, LYPD6B, MAB21L3, MACF1, MAGEA11, MAGEB2, MAGEB6, MAL2, MALL, MAMDC2, MAMDC4, MAP1A, MAP1LC3A, MAP3K6, MAP3K8, MAP6, MAPK8IP1, MAPKAPK3, MAPRE3, MARCHF3, MARCHF9, MARCKS, MARS2, MAT1A, MATN2, MBD6, MCAM, MCM9, MCOLN1, MCRIP2, MDFIC, MED24, MEGF6, MEI1, MERTK, MEX3B, MFSD2A, MGAT4A, MICAL3, MICALL2, MILR1, MISP, MKI67, MLLT11, MLLT3, MLYCD, MMP3, MN1, MOB3B, MORN4, MOSMO, MPC1, MPZL2, MRAP2, MREG, MSS51, MTCL2, MUSK, MX1, MX2, MXD1, MXD3, MYB, MYEOV, MYL5, MYLIP, MYO5B, MYPN, MYZAP, NAALADL2, NAMPT, NAP1L5, NBEAL1, NCF2, NCKAP1L, NCOA1, NCR3LG1, NDC1, NDUFA7, NDUFC2-KCTD14, NECAB2, NEGR1, NEK2, NELL2, NES, NEURL1B, NEURL3, NFKBID, NGF, NID1, NIN, NIPAL3, NOP16, NOX5, NPAS2, NPHP3, NPL, NPY1R, NR1H3, NR2E3, NR2F1, NR4A3, NRG2, NRIP3, NRP2, NRROS, NRXN3, NT5M, NTHL1, NTSR1, NUAK2, NUF2, NYNRIN, OAF, OAS1, OASL, ODAD1, ODC1, OMA1, OPN3, OR51B5, OR6C74, OSCP1, OVGP1, P2RX5, P2RY11, P2RY13, P2RY6, P3H2, PABIR3, PADI3, PAEP, PAG1, PAK3, PAPPA2, PAQR5, PAQR8, PARP14, PARVG, PAX9, PCDH15, PCDH18, PCDHGA6, PCDHGA7, PCDHGB6, PCLO, PCSK1N, PCSK9, PDE1C, PDE7A, PDGFB, PDGFRB, PDZD7, PECR, PEG10, PERP, PET100, PET117, PGAP2, PGF, PHEX, PHKB, PHLDA3, PHLDB2, PI3, PIANP, PIERCE1, PIF1, PIK3R6, PIM1, PINX1, PKIG, PLAAT3, PLBD1, PLCB4, PLCG2, PLCL1, PLD1, PLD6, PLEKHA4, PLEKHA7, PLEKHB1, PLEKHF1, PLK4, PLLP, PLOD2, PLPP3, PLSCR4, PLXNA2, PMEPA1, PNCK, PODXL, POGLUT3, POLH, POLR3G, POU2F3, POU5F1B, PPARGC1B, PPIP5K2, PPM1D, PPM1J, PPP2R3A, PPP3CA, PPP4R4, PRICKLE2, PRKG2, PRMT2IP, PROCR, PRR16, PRR29, PRR5, PRR5L, PRRG4, PRRT2, PRSS12, PRSS3, PSAT1, PSEN2, PSG1, PSG7, PSG9, PTAFR, PTAR1, PTCHD4, PTDSS2, PTGER2, PTGES, PTGR3, PTN, PTPRB, PTPRK, PTPRR, PUS10, PWWP2B, PXDN, PYROXD2, QTMAN, RAB12, RAB17, RAB39B, RAB3IL1, RABL3, RALGPS2, RAP2A, RAP2B, RASGRF1, RASL10B, RASSF2, RASSF8, RBKS, RBL2, RBM14-RBM4, RBM47, RBP4, RCAN1, RCAN3, RCBTB2, RECK, REEP2, REL, RELN, RFC5, RFX7, RGS11, RGS14, RGS7, RHOU, RING1, RIPK4, RIPOR2, RIPPLY2, RNASE4, RNASEL, RND3, RNF103-CHMP3, RNF125, RNF144A, RNF144B, RNF152, ROBO4, RORB, RP2, RPL7A, RPS6KA2, RRAGD, RRS1, RSRC1, RTN4R, SAA1, SAMD15, SAMD5, SAMSN1, SAPCD2, SAT1, SAYSD1, SBSN, SBSPON, SCAMP5, SCARB1, SCD, SCG5, SCML2, SCN1A, SCN2A, SCN3A, SCNN1A, SDR39U1, SEC61A2, SEL1L3, SELENOM, SEMA3A, SEMA3F, SEMA6B, SEMA6C, SENP7, SEPTIN3, SERINC2, SERPINA10, SERPINB2, SERPINB5, SERPINB7, SERPINE1, SERPING1, SERPINH1, SERTAD4, SESN2, SESN3, SFMBT2, SGK1, SGO2, SGPP2, SH2D2A, SH2D5, SH3TC1, SH3TC2, SHC3, SHISA3, SHISAL1, SHROOM4, SIGLEC15, SIKE1, SIMC1, SIRPB1, SIRPD, SIX5, SKIC2, SKIL, SLAMF7, SLC10A1, SLC15A1, SLC16A2, SLC16A6, SLC17A9, SLC19A3, SLC1A3, SLC22A15, SLC22A3, SLC25A15, SLC25A20, SLC25A21, SLC25A34, SLC27A2, SLC29A4, SLC2A12, SLC31A1, SLC33A2, SLC35A3, SLC35G2, SLC38A5, SLC38A7, SLC43A2, SLC45A1, SLC48A1, SLC49A4, SLC4A11, SLC4A5, SLC5A12, SLC67A1, SLC6A15, SLC6A16, SLC7A2, SLCO4A1, SLFN11, SLFN12, SLFN13, SLPI, SMAD7, SMC4, SMIM10L1, SMPD2, SMPDL3B, SNAP25, SNCA, SNCG, SOCS1, SOCS3, SOD2, SORCS2, SOX9, SP140, SP4, SP5, SP9, SPACA6, SPATA6, SPDL1, SPINT1, SPINT2, SPN, SPNS2, SPOCD1, SPOPL, SPP1, SPTBN2, SPX, SREBF1, SRGAP2C, SRPX, SRRM3, SS18, SSC4D, SSPN, ST3GAL1, ST3GAL4, ST6GALNAC2, ST6GALNAC4, STAG1, STARD4, STARD8, STAT3, STAT5A, STC1, STC2, STEAP1, STMN1, STOML1, STON1, STON1-GTF2A1L, STPG1, STX1B, STX3, STYK1, SUCO, SULT1C2, SUN3, SURF2, SUZ12, SYBU, SYNE2, SYNE3, SYNGR3, SYT1, SYT11, SYT12, SYT14, SYTL2, SYTL3, TACC2, TAF7L, TAF9B, TAGLN3, TAPBP, TASOR, TBC1D30, TBC1D8B, TBXAS1, TCEA2, TCN2, TDRD3, TDRP, TENM4, TEP1, TERT, TESK2, TEX15, TFAP2C, TFPI2, TGFA, TGFBI, THAP5, THAP9, THBD, THBS1, THBS4, THEM6, THEMIS2, THRB, TIE1, TIFA, TIGD7, TIMM23B, TIMP3, TIMP4, TIPE1, TLCD4-RWDD3, TLE4, TLR4, TM4SF19, TM6SF1, TM7SF2, TMC7, TMEM129, TMEM135, TMEM145, TMEM150A, TMEM154, TMEM156, TMEM158, TMEM184A, TMEM198, TMEM231, TMEM276, TMEM87B, TMOD3, TMPRSS15, TMT1B, TNF, TNFAIP2, TNFAIP8, TNFRSF10A, TNFRSF17, TNFRSF6B, TNFRSF9, TNFSF10, TNIK, TNRC6B, TNS2, TNS4, TOP2A, TOX2, TPD52L1, TPGS1, TPM1, TPRG1L, TRANK1, TRIB2, TRIB3, TRIM59, TRIQK, TRMT10A, TRMT61A, TRPV3, TRPV4, TSC22D3, TSPAN1, TSPAN18, TST, TTLL11, TTLL12, TUBD1, TXNIP, UBL7, UBQLNL, UCN2, ULBP2, UNC13D, UPP1, UQCC3, USF3, USP43, UTRN, VASH1, VGF, VGLL3, VPS18, VPS33B, VPS4B, VTA1, VTN, WARS1, WFIKKN1, WNT10B, WNT5A, WNT7A, WSCD1, YES1, YJEFN3, YPEL1, YWHAG, ZBTB20, ZBTB38, ZC3H12A, ZC3H12B, ZC3H6, ZCWPW1, ZDHHC1, ZDHHC17, ZFP36, ZFP36L1, ZFP41, ZNF114, ZNF117, ZNF14, ZNF140, ZNF182, ZNF208, ZNF214, ZNF221, ZNF25, ZNF268, ZNF285, ZNF302, ZNF404, ZNF425, ZNF449, ZNF488, ZNF490, ZNF493, ZNF548, ZNF559, ZNF567, ZNF594, ZNF613, ZNF66, ZNF665, ZNF701, ZNF704, ZNF713, ZNF730, ZNF737, ZNF766, ZNF784, ZNF808, ZNF813, ZNF827, ZNF853, ZNF879, ZNFX1, ZSCAN31, ZSWIM4

Column: 12967_2025_7033_MOESM1_ESM.xlsx-Table_6-Unnamed_5
Genes (40): CCL1, CCL11, CCL13, CCL14, CCL15, CCL16, CCL17, CCL18, CCL19, CCL2, CCL20, CCL21, CCL22, CCL23, CCL24, CCL25, CCL26, CCL28, CCL3, CCL4, CCL5, CCL7, CCL8, CX3CL1, CXCL1, CXCL10, CXCL11, CXCL12, CXCL13, CXCL14, CXCL16, CXCL17, CXCL2, CXCL3, CXCL5, CXCL6, CXCL8, CXCL9, XCL1, XCL2

Column: 12967_2025_7033_MOESM1_ESM.xlsx-Table_6-Unnamed_9
Genes (43): BTNL2, CD27, CD274, CD276, CD28, CD40, CD40LG, CD48, CD70, CD80, CD86, ENTPD1, HHLA2, ICOS, ICOSLG, IL2RA, IL6, IL6R, KLRK1, LTA, MICA, MICB, NT5E, PDCD1LG2, PVR, RAET1E, TMIGD2, TNFRSF13B, TNFRSF13C, TNFRSF14, TNFRSF17, TNFRSF18, TNFRSF4, TNFRSF8, TNFRSF9, TNFSF13, TNFSF13B, TNFSF14, TNFSF15, TNFSF18, TNFSF4, TNFSF9, ULBP1
